Paper: PMC11702568 (part 5 of 5)
Source: Rummagene, which extracts columns of genes from supplementary tables. Genes are given as human symbols even where the study used another organism, and not in the table's order.

Column: media-1.xlsx-S24_AD_PD_Oligo7_Oligo_DEGs-gene
Genes (2300): AADAT, AAGAB, AAMP, AARS1, AARSD1, AASDHPPT, ABCA2, ABCB6, ABCB8, ABCC10, ABCF1, ABHD12B, ABHD14A, ABI1, ACAD8, ACADM, ACADVL, ACAT2, ACOT8, ACOX1, ACTB, ACTG1, ACTR2, ACTR3, ACTR6, ADAMTS17, ADGRA3, ADO, ADSS2, AFG1L, AFG2B, AGBL3, AGBL5, AGL, AIF1L, AIMP1, AJM1, AK1, AK9, AKAP1, AKAP17A, AKAP19, AKAP8, AKR1B1, ALDH9A1, ALG6, ALG8, ALKBH1, ALKBH4, AMER2, AMFR, AMOT, AMOTL2, AMPD2, AMY2B, ANGEL2, ANGPT2, ANKRA2, ANKRD13C, ANKRD23, ANKRD40, ANKRD49, ANKRD65, ANKUB1, ANP32B, ANXA6, ANXA7, AP1AR, AP1S1, AP2A1, AP2M1, AP2S1, AP3M1, AP3M2, AP4B1, AP5Z1, APBB1, APC, APH1A, APH1B, APLP1, APOD, APOO, ARCN1, ARF1, ARF3, ARFGAP3, ARFGEF2, ARHGAP19, ARHGAP24, ARHGAP28, ARHGAP5, ARHGAP6, ARHGDIA, ARHGDIG, ARHGEF37, ARL1, ARL13B, ARL2, ARL2BP, ARL3, ARL4A, ARL4C, ARL6IP1, ARL6IP4, ARL6IP5, ARL8A, ARL8B, ARLN, ARMC1, ARMC3, ARMC8, ARMCX1, ARPC3, ARPC5L, ARPP19, ARRB2, ARRDC2, ARSK, ART3, ARV1, ASB8, ASPNAT, ASXL1, ATAD1, ATAD3C, ATAD5, ATF1, ATF4, ATF6B, ATG10, ATG12, ATG13, ATG14, ATG2B, ATG9A, ATP1A1, ATP1B1, ATP2B4, ATP5F1B, ATP5F1D, ATP5MC1, ATP5MG, ATP5MJ, ATP5MK, ATP5PF, ATP5PO, ATP6AP1, ATP6AP2, ATP6V0B, ATP6V0C, ATP6V0E1, ATP6V0E2, ATP6V1A, ATP6V1B2, ATP6V1C1, ATP6V1D, ATP6V1E1, ATP6V1F, ATP6V1G2, ATP8B4, ATPAF1, ATR, ATXN2L, ATXN7, ATXN7L3B, AURKAIP1, AZIN1, B2M, B3GALNT1, B3GAT3, B4GAT1, BABAM1, BAD, BAG6, BAIAP2L1, BANF1, BAP1, BARD1, BAX, BBLN, BBS10, BBS5, BBS7, BCAN, BCAP29, BCAP31, BCAS2, BCL2L14, BCL7B, BCLAF3, BECN1, BEST1, BEX1, BEX2, BEX3, BEX4, BHLHE40, BHLHE41, BIN1, BIVM, BKGD, BLCAP, BLOC1S5, BLTP2, BLTP3B, BMI1, BNIP3, BOK, BORCS7, BPNT1, BPNT2, BRAT1, BRD2, BRD3, BRD8, BRK1, BROX, BRSK1, BSCL2, BSG, BTD, BTF3, BTF3L4, BTG1, BUD13, C11orf68, C11orf71, C12orf76, C15orf61, C17orf75, C18orf32, C18orf54, C1QTNF4, C1S, C1orf122, C1orf35, C1orf50, C2orf69, C3orf62, C5orf24, C6orf136, C8orf33, C8orf76, C9orf78, CA11, CABCOCO1, CACNB1, CACNB3, CADM3, CADM4, CALCOCO1, CALCOCO2, CALM1, CALM2, CALM3, CALN1, CALR, CALY, CAMK2N2, CAMSAP2, CANX, CAP1, CAPN7, CAPNS1, CAPRIN1, CAPZA2, CARD19, CARD8, CASD1, CATSPERE, CBLL1, CBR1, CBX5, CBX6, CC2D1B, CC2D2A, CCAR2, CCDC107, CCDC124, CCDC142, CCDC152, CCDC174, CCDC25, CCDC47, CCDC85B, CCDC91, CCNC, CCNE2, CCNG2, CCNH, CCNI, CCS, CCT3, CCT4, CCT7, CCT8, CCZ1, CD164, CD46, CD55, CD81, CD9, CDC37L1, CDC40, CDC42, CDC42EP1, CDC50A, CDC5L, CDK19, CDK5R1, CDK5R2, CDK9, CDKN1B, CDKN1C, CDKN2D, CDV3, CEBPB, CEBPD, CECR2, CELSR2, CEND1, CENPQ, CENPT, CEP120, CEP162, CEP20, CEP63, CEP97, CERS2, CFL1, CFTR, CGRRF1, CHAMP1, CHCHD10, CHCHD2, CHGA, CHKB, CHM, CHMP1A, CHMP2A, CHMP2B, CHMP4B, CHODL, CHPT1, CHRAC1, CHRD, CHST1, CHST10, CHUK, CIAO1, CIAO2A, CIAO2B, CIAO3, CIAPIN1, CIBAR1, CIC, CIP2A, CIRBP, CISD1, CKB, CLCN3, CLCN6, CLCN7, CLDN11, CLDND1, CLIP3, CLK3, CLK4, CLN6, CLOCK, CLSTN1, CLTB, CLTC, CLU, CMAS, CMC2, CMTM1, CMTM5, CMTR1, CNBP, CNDP2, CNIH2, CNNM3, CNOT1, CNOT11, CNOT3, CNOT8, CNP, CNRIP1, CNTN2, COA6, COG1, COG4, COL10A1, COL28A1, COL9A2, COLGALT1, COMMD7, COMMD9, COPS3, COPS6, COPS8, COPS9, COQ10B, COQ6, COQ7, COQ8B, COX18, COX20, COX4I1, COX5B, COX6A1, COX6C, COX7B, COX8A, COXFA4, CPB2, CPM, CPNE3, CPSF4, CPSF7, CRAT, CRB1, CRBN, CREBL2, CREBRF, CREG2, CRLF3, CRNKL1, CRYAB, CS, CSDE1, CSE1L, CSNK2B, CSPG5, CSRP1, CSTB, CSTF2T, CTBS, CTC1, CTDNEP1, CTSD, CTSF, CTSL, CTTN, CTXN1, CUL2, CUL4B, CUTA, CX3CL1, CXXC1, CXXC5, CYB5A, CYB5B, CYBC1, CYBRD1, CYC1, CYCS, CYLD, CYP4V2, CYP4X1, CYP51A1, CYTH2, DAD1, DAZAP2, DBF4, DBI, DBNDD2, DBNL, DCAF11, DCAF16, DCBLD1, DCLRE1C, DCP2, DCPH1, DCTN2, DCTN3, DCTN4, DCTN5, DCTN6, DCUN1D5, DCXR, DDB1, DDHD2, DDIT4, DDR1, DDX1, DDX18, DDX24, DDX25, DDX46, DDX6, DECR1, DEDD, DEF8, DEGS1, DEK, DENND4B, DENND5A, DENR, DERL1, DESI1, DEXI, DFFA, DGCR6L, DGCR8, DGKG, DHCR24, DHCR7, DHRS12, DHX16, DHX29, DHX30, DHX32, DHX36, DHX38, DHX9, DIRAS1, DISP2, DLD, DMAC1, DMAC2L, DMTN, DNAJA2, DNAJC12, DNAJC19, DNAJC21, DNAJC8, DNAL1, DOCK2, DPH5, DPH6, DPP7, DPP8, DPY19L4, DPY30, DRAM2, DRAP1, DRC2, DUSP11, DUSP12, DUSP26, DUSP7, DUSP8, DYNC2LI1, DYNLL1, DYNLRB1, DYNLT3, E2F6, ECD, ECH1, ECHDC1, EDC4, EDEM1, EDEM3, EDF1, EEF1A1, EEF1A2, EEF1B2, EEF1E1, EEF2, EEIG2, EFCAB14, EFCAB7, EFNA1, EGLN2, EHD1, EI24, EID1, EID2B, EIF1, EIF1AX, EIF1B, EIF2AK1, EIF2S1, EIF2S2, EIF2S3, EIF3B, EIF3D, EIF3E, EIF4A1, EIF4A2, EIF4B, EIF4H, EIF5A, ELK1, ELOB, ELOF1, ELOVL1, ELP6, EMC1, EMC3, EMC4, EMC7, EMD, ENC1, ENO1, ENO2, ENPP5, ENPP6, ENTPD6, ENTREP3, ENY2, EPB41L4A, EPHA7, EPHB6, EPHX4, EPM2A, EPN1, EPRS1, EPS8, ERBB3, ERF, ERGIC2, ERGIC3, ERLEC1, ERMN, ERP29, ERVK3-1, ESD, ETFA, ETFB, ETFDH, ETFRF1, ETNK1, EVI2A, EVI2B, EWSR1, EXOC1, EXOC7, EXOSC8, EXOSC9, EYA4, EYS, FAAH, FABP5, FADS1, FAIM2, FAM114A1, FAM131B, FAM168B, FAM171A2, FAM177A1, FAM184B, FAM199X, FAM204A, FAM221A, FAM227B, FAM229B, FAM234B, FAM53C, FAM76B, FAM8A1, FANCB, FANCM, FARSB, FASTKD1, FASTKD4, FAU, FBF1, FBRS, FBXL16, FBXO3, FBXO7, FBXW11, FBXW5, FCF1, FCHO2, FDFT1, FEM1B, FEZ1, FGF9, FH, FHIP2A, FILIP1, FIS1, FKBP3, FKBP8, FLII, FLOT1, FLYWCH1, FMO5, FN3KRP, FNTA, FOXO3, FPGT, FSAF1, FSCN1, FSTL5, FTH1, FTL, FXR2, FXYD6, G3BP1, GABARAP, GABARAPL1, GABARAPL2, GABRA6, GABRD, GADD45GIP1, GALNT1, GALNT10, GAMT, GAPDH, GAS2L1, GATM, GBA1, GCLM, GCSH, GDI1, GEMIN2, GEN1, GET1, GFM1, GHITM, GIGYF1, GIT1, GLIPR1L2, GLMN, GLO1, GLRA2, GLRX2, GLRX3, GLT8D1, GLUD1, GMCL1, GMFB, GNA11, GNAS, GNB1L, GNB2, GNL3, GNPAT, GNPTG, GOLGA1, GOLGA5, GOLGA7, GOLIM4, GOLPH3, GOLT1B, GOSR1, GOSR2, GOT2, GPATCH1, GPATCH11, GPIHBP1, GPLD1, GPR155, GPR162, GPR180, GPR37, GPR37L1, GPR62, GPRIN1, GPS1, GPX4, GRAMD2B, GRINA, GRN, GRSF1, GSDME, GSS, GSTK1, GSTP1, GTF2A1, GTF2A2, GTF2H1, GTF2H2, GTF2H5, GTF2I, GTF2IRD2B, GTF3A, GTF3C4, GTPBP8, H1-0, H1-10, H2AZ1, H3-3B, H6PD, HADHA, HAUS6, HAX1, HBP1, HCFC1, HCFC1R1, HCFC2, HDAC11, HDAC2, HDAC5, HDAC6, HDDC2, HDGF, HDGFL2, HDLBP, HEATR5B, HEATR6, HEBP1, HECTD1, HELQ, HEPACAM, HEPN1, HERPUD1, HFM1, HINT1, HIPK1, HIRA, HLA-A, HLTF, HMGCR, HMGN3, HMGXB3, HNRNPA3, HNRNPDL, HNRNPH2, HNRNPK, HNRNPL, HNRNPLL, HNRNPM, HNRNPR, HNRNPUL1, HNRNPUL2, HPCA, HPF1, HPS1, HPS5, HS1BP3, HSBP1, HSD11B1, HSDL1, HSF2, HSF4, HSP90AB1, HSP90B1, HSPA13, HSPA2, HSPA8, HTATSF1, HYOU1, IAH1, IARS2, IBTK, ICAM5, ID2, IDH3A, IDI1, IDS, IFI16, IFIT1, IFIT3, IFNAR1, IFNGR1, IFT122, IFT25, IFT46, IGBP1, IGFBP5, IGHMBP2, IK, IKBKB, IKZF5, IL3RA, IL6ST, ILF2, ILF3, IMMT, INA, ING4, ING5, INO80E, INPP1, INSIG1, INSIG2, INTS10, INTS11, INTS14, INTS4, INTS6L, IP6K2, IPO11, IPO13, IPO5, IPO9, IQCK, IRF2BP2, IRF2BPL, IRS2, ISCU, ISOC2, ITFG2, ITGB1, ITGB3BP, ITGB4, ITGB8, ITM2A, ITM2B, ITM2C, ITPKC, JPT2, JRK, JTB, JUND, KANSL2, KAT2B, KAT5, KATNB1, KATNBL1, KBTBD3, KBTBD6, KCNJ4, KCNMB3, KCNMB4, KCTD2, KCTD20, KCTD3, KDM1A, KDM3A, KDM4A, KDM6B, KDSR, KIAA1143, KIAA1217, KIAA2013, KIF5B, KIFBP, KLF3, KLF8, KLHDC10, KLHDC3, KLHL27, KLHL28, KLHL9, KLRG1, KNTC1, KPNA1, KPNA3, KPNA5, KPNB1, KRABD4, KRABD5, KRAS, KRR1, KRT10, KXD1, L3HYPDH, L3MBTL2, L3MBTL3, LAMA2, LAMP1, LAMP2, LAMTOR3, LAMTOR5, LANCL1, LAP3, LAPTM4A, LARS1, LASP1NB, LCLAT1, LDHA, LDHB, LDOC1, LEMD2, LETM1, LGALS3BP, LGI3, LIG1, LIG3, LIMA1, LIMK1, LIN54, LIN7C, LIPE, LITAF, LLGL2, LMAN1, LMAN2, LMBR1L, LMBRD1, LMBRD2, LMNB1, LNPEP, LONP1, LPCAT2, LPGAT1, LPIN1, LPIN2, LPXN, LRIF1, LRIG2, LRPPRC, LRRC2, LRRC27, LRRC34, LRRC39, LRRC41, LRRC8A, LRRCC1, LSM11, LSM14B, LSM3, LSM5, LSM6, LSM8, LTA4H, LTAP1, LTN1, LURAP1L, LY6E, LY6H, LYPD5, LZIC, LZTS2, M6PR, MACO1, MAFG, MAGOH, MAK, MAML2, MAN1B1, MAN2A2, MAN2C1, MANBAL, MANSC1, MAP1S, MAP2K2, MAP2K7, MAP3K11, MAP3K20, MAP3K7, MAP4K3, MAP4K5, MAP6D1, MAPK1, MAPK3, MAPK8, MAPK8IP1, MAPRE3, MARCKS, MARCKSL1, MARF1, MAT2B, MAX, MAZ, MBD3, MBD6, MBIP, MBLAC2, MBOAT7, MBTPS2, MCOLN1, MCRIP1, MCRS1, MCTS1, MDH1, MDM2, MEAF6, MECOM, MED10, MED13, MED14, MED16, MED17, MED23, MED24, MED28, MED31, MEF2D, MEIS1, MEN1, METAP1D, METTL17, METTL22, METTL26, MEX3C, MEX3D, MFF, MGAT1, MGST1, MICALL1, MICU2, MID1IP1, MIF, MIGA2, MIS12, MKKS, MKRN1, MKRN2, MKS1, MLEC, MLH1, MLLT11, MLX, MMD, MMS19, MMUT, MNS1, MOAP1, MOB1A, MOGS, MORF4L1, MORN4, MOSPD2, MPC2, MPG, MPHOSPH6, MPP1, MPV17, MPV17L, MPZL1, MRFAP1, MRFAP1L1, MROH8, MRPL1, MRPL19, MRPL22, MRPL32, MRPL34, MRPL35, MRPL38, MRPL39, MRPL4, MRPL43, MRPL44, MRPL50, MRPS16, MRPS26, MRPS30, MRS2, MSH6, MSMO1, MSRB2, MT3, MTCH2, MTDH, MTERF3, MTF2, MTFMT, MTMR8, MTMR9, MTO1, MTPN, MTREX, MTRR, MTUS1, MTX2, MTX3, MUS81, MVK, MYADM, MYEF2, MYH11, MYL6, MZT2B, N4BP2, NAA20, NAA25, NAA30, NAA38, NACA, NACAD, NAGLU, NAMPT, NARF, NARS1, NAT14, NBN, NBPF1, NBPF11, NCBP2, NCBP3, NCDN, NCKAP1, NCKIPSD, NCLN, NCOA4, NCSTN, NDC1, NDE1, NDFIP1, NDN, NDP, NDRG1, NDUFA13, NDUFA5, NDUFAB1, NDUFAF3, NDUFAF4, NDUFB1, NDUFB10, NDUFB4, NDUFB5, NDUFB6, NDUFB7, NDUFB8, NDUFB9, NDUFS1, NDUFS3, NDUFS4, NDUFS5, NDUFS6, NDUFS8, NDUFV1, NEB, NECAB3, NECAP2, NEDD8, NEK3, NELFB, NEMP1, NENF, NEU3, NF2, NFE2L1, NFKBIA, NGRN, NICOL1, NINL, NIPA2, NIT1, NKAIN3, NKIRAS1, NKX6-2, NME3, NOC2L, NOL11, NOL7, NOL8, NOMO1, NOVA2, NPHP1, NPIPB13, NPM1, NPTX1, NPTXR, NR1D1, NRDC, NREP, NRGN, NRN1, NSFL1C, NSL1, NSMAF, NSMCE4A, NSUN2, NUB1, NUCKS1, NUDT3, NUDT4, NUDT6, NUMA1, NUP35, NUP43, NUP50, NUTF2, NVL, OARD1, OAT, OAZ1, OAZ2, OCLN, ODR4, OGFRL1, OLFM1, OLIG1, OLIG2, OMG, ORC3, ORC5, ORMDL1, OS9, OSBPL2, OSGEP, OSGEPL1, OSGIN2, OSTC, OTUB1, OXA1L, P4HTM, PA2G4, PAFAH1B2, PAK2, PAK4, PAM16, PAPPA2, PAQR4, PAQR6, PARD3B, PARK7, PARP2, PARP4, PARP6, PAXX, PCBP1, PCBP2, PCBP4, PCCB, PCDH19, PCMT1, PCMTD1, PCSK1N, PCYOX1, PDAP1, PDCD5, PDE5A, PDHB, PDIA2, PDIA4, PDLIM5, PDXDC1, PDXP, PEA15, PEBP1, PELI1, PELP1, PEX6, PFDN2, PFDN4, PFDN5, PFN1, PGAM1, PGAM5, PGAP4, PGK1, PGM2L1, PGRMC1, PGRMC2, PHB1, PHB2, PHF11, PHF12, PHF20, PHF24, PHF6, PHF7, PHGDH, PHLDA3, PHYHIP, PI4K2A, PICK1, PIDD1, PIGB, PIGF, PIGH, PIGP, PIGT, PIGZ, PIK3C3, PIK3IP1, PIK3R1, PIM3, PIN1, PINK1, PITHD1, PITPNB, PJA2, PKD2, PKD2L2, PKM, PKN1, PLAG1, PLCB4, PLEKHB1, PLEKHG1, PLP1, PLPP2, PLPPR2, PLPPR4, PLRG1, PMF1, PMPCA, PNMA1, PNMA8A, PNPLA2, PNPT1, PNRC1, PNRC2, PODXL2, POLDIP2, POLDIP3, POLG2, POLR2A, POLR2D, POLR2M, POLR3A, POLR3G, POMGNT1, POMGNT2, POMT1, POP1, POU2F1, PPA1, PPCS, PPDPF, PPIA, PPIB, PPIE, PPIH, PPM1A, PPP1R14A, PPP1R2, PPP1R3F, PPP2CA, PPP2R1A, PPP2R5B, PPP2R5D, PPP3CB, PPP3R1, PPP4R3B, PPP6R1, PPT1, PRDM4, PRDM5, PRDM8, PRDX1, PRDX3, PRDX5, PRDX6, PREPL, PRIMPOL, PRKAB1, PRKAB2, PRKCSH, PRKD3, PRMT1, PRMT7, PRMT9, PRNP, PROSER1, PRPF19, PRPF3, PRPF6, PRPF8, PRPS2, PRPSAP2, PRR14, PRRC1, PRRC2A, PRTFDC1, PRXL2A, PSAP, PSIP1, PSMA4, PSMA7, PSMB2, PSMB3, PSMB4, PSMC2, PSMC4, PSMC6, PSMD1, PSMD10, PSMD11, PSMD13, PSMD2, PSMD3, PSMD6, PSMD8, PSMD9, PSRC1, PTBP2, PTCD1, PTDSS1, PTEN, PTGDS, PTGR1, PTMA, PTMS, PTPN13, PTPN18, PTPRB, PTPRF, PTPRM, PTS, PUDP, PUF60, PUM1, PUM2, PURA, PURB, PWP1, PXDN, PYROXD1, QDPR, QTRT1, RAB11A, RAB14, RAB18, RAB1B, RAB23, RAB26, RAB33A, RAB33B, RAB35, RAB39B, RAB3A, RAB3GAP1, RAB4B, RAB5B, RAB8A, RAB9A, RABAC1, RABGGTB, RABL2A, RABL3, RAC1, RACK1, RAD17, RAD21, RAD23A, RAD23B, RALBP1, RALGDS, RAN, RANBP9, RAP2A, RAPGEFL1, RASA1, RASGEF1B, RASGRP1, RASSF4, RB1CC1, RBAK, RBIS, RBL2, RBM11, RBM18, RBM22, RBM4B, RBM7, RBM8A, RBPJ, RBSN, RC3H2, RCBTB2, RCC1L, RCN2, RDH11, REEP5, RER1, RETREG2, RETREG3, REV1, REX1BD, REXO2, RFC1, RFC3, RFNG, RFTN2, RGMA, RGMB, RGN, RHBDD2, RHBDL1, RHBDL2, RHEB, RHOA, RHOB, RHOG, RHOU, RIC3, RIDA, RILPL2, RING1, RINT1, RIOK1, RIOK2, RLIM, RMDN1, RMI1, RNASE1, RNASEH2C, RNASEK, RNF10, RNF103, RNF114, RNF139, RNF141, RNF145, RNF149, RNF167, RNF187, RNF19A, RNF20, RNF215, RNF31, RNF34, RNF41, RNF5, RNH1, RNMT, RNPEPL1, RNPS1, RO60, ROCK1, ROR1, RP9, RPAIN, RPGR, RPL10, RPL10A, RPL11, RPL13, RPL13A, RPL14, RPL15, RPL17, RPL18, RPL19, RPL21, RPL22, RPL23, RPL23A, RPL24, RPL26, RPL27, RPL27A, RPL28, RPL29, RPL3, RPL30, RPL32, RPL34, RPL35, RPL35A, RPL36, RPL36AL, RPL37A, RPL38, RPL4, RPL41, RPL5, RPL6, RPL7, RPL7A, RPL7L1, RPL8, RPLP0, RPLP1, RPLP2, RPP14, RPP21, RPP30, RPS11, RPS12, RPS13, RPS14, RPS15, RPS15A, RPS16, RPS17, RPS18, RPS19, RPS2, RPS23, RPS24, RPS25, RPS27A, RPS27L, RPS28, RPS3, RPS3A, RPS4X, RPS5, RPS6, RPS6KA1, RPS7, RPS8, RPS9, RPSA, RPUSD3, RRAGA, RRM1, RRN3, RRP1B, RRP36, RSAD2, RSF1, RSL1D1, RSL24D1, RTF1, RTL8A, RTL8C, RTN4, RTN4R, RUVBL1, RWDD1, RXRB, RXYLT1, S1PR5, SAFB, SAP18, SAP30, SAR1B, SARAF, SARM1, SAV1, SBF1, SC5D, SCAF1, SCAMP1, SCAMP3, SCAMP4, SCARB2, SCCPDH, SCD, SCG2, SCG5, SCGB2B2, SCN1B, SCN2B, SCO1, SCOC, SCRG1, SCRN1, SCRN3, SCYL1, SDC3, SDE2, SDF4, SEC11A, SEC11C, SEC23A, SEC24B, SEC31A, SEC31B, SEC61A1, SEC62, SECISBP2, SECISBP2L, SEL1L, SELENOF, SELENOH, SELENOK, SELENOM, SELENON, SELENOP, SELENOT, SELENOW, SEMA4C, SEMA6B, SEPHS1, SEPTIN1, SEPTIN10, SEPTIN2, SEPTIN7, SERAC1, SERBP1, SERF2, SERINC1, SERINC3, SET, SETD4, SF3A1, SFT2D1, SFT2D2, SFXN1, SFXN3, SGF29, SGSM3, SH3BGRL3, SHISA4, SHISA6, SIGMAR1, SIKE1, SIRT2, SIVA1, SKA2, SKIC3, SKP1, SKP2, SLAIN2, SLC10A7, SLC17A6, SLC17A7, SLC19A2, SLC1A3, SLC20A1, SLC22A17, SLC22A4, SLC25A24, SLC25A3, SLC25A4, SLC25A6, SLC26A8, SLC30A5, SLC30A7, SLC31A1, SLC35A1, SLC35A3, SLC35B2, SLC35H1, SLC39A6, SLC39A7, SLC3A2, SLC41A1, SLC44A2, SLC48A1, SLC4A3, SLC4A7, SLC60A2, SLC6A15, SLC6A8, SLC6A9, SLC9A6, SLCO1A2, SLMAP, SLU7, SMARCA5, SMARCAL1, SMARCD3, SMARCE1, SMC2, SMDT1, SMG9, SMIM10L1, SMIM19, SMIM29, SMIM7, SMUG1, SNCB, SNN, SNPH, SNRNP35, SNRPA1, SNRPB2, SNRPC, SNRPD1, SNRPD2, SNRPF, SNRPG, SNU13, SNX12, SNX17, SNX18, SNX27, SOCS7, SOD1, SOWAHA, SOX10, SOX12, SOX6, SOX8, SP3, SPARC, SPATA2, SPATA22, SPCS1, SPCS2, SPCS3, SPDYE3, SPG21, SPINT2, SPOP, SPP1, SPRTN, SPRYD3, SPRYD7, SPSB3, SQLE, SQSTM1, SRCAP, SREK1IP1, SRFBP1, SRGAP2B, SRI, SRM, SRP14, SRP54, SRPRA, SRPRB, SRRM1, SRSF7, SRSF9, SS18, SSNA1, SSR1, SSR3, SSRP1, SSU72, SSX2IP, ST13, STAG3, STARD7, STK25, STMN1, STMN4, STN1, STOML1, STRADB, STRAP, STRN4, STT3A, STT3B, STUB1, STX17, STX1B, STX4, STX7, STYK1, SUB1, SUMF1, SUMF2, SUMO3, SUN2, SUPT20H, SUPT5H, SUPT6H, SURF4, SUZ12, SV2A, SYF2, SYN1, SYNC, SYNGAP1, SYPL1, SYS1, SYT11, SYT4, SYT5, TADA1, TADA2A, TAF10, TAF2, TALDO1, TARS2, TASOR, TATDN2, TAX1BP1, TBC1D14, TBC1D15, TBC1D17, TBC1D20, TBC1D23, TBC1D24, TBCEL, TBL1X, TBP, TCEA1, TCEA2, TCEAL2, TCEAL3, TCEAL7, TCF7L2, TCHP, TCTA, TCTN1, TCTN3, TDG, TENM1, TENM3, TERF1, TERF2IP, TESK1, TET1, TEX9, TFAM, TFB1M, TFG, TGFA, TGOLN2, TGS1, THAP12, THAP2, THBS2, THEM4, THOC7, THUMPD1, THY1, TIMM13, TIMM21, TIMM23, TIMM9, TIMMDC1, TIMP3, TIPIN, TK2, TKT, TLE5, TLN1, TM2D1, TM2D3, TM9SF2, TM9SF3, TMA7, TMBIM1, TMBIM6, TMC6, TMCC2, TMED10, TMED2, TMED4, TMED7, TMEM101, TMEM106B, TMEM123, TMEM126B, TMEM127, TMEM129, TMEM151A, TMEM160, TMEM167B, TMEM168, TMEM179, TMEM209, TMEM230, TMEM231, TMEM235, TMEM25, TMEM254, TMEM33, TMEM35A, TMEM38B, TMEM47, TMEM53, TMEM59, TMEM59L, TMEM87A, TMEM87B, TMEM9B, TMLHE, TMPRSS5, TMSB10, TMSB4X, TMT1A, TMUB2, TMX1, TNFAIP1, TNNI3K, TNS2, TOGARAM1, TOMM20, TOMM5, TOMM6, TOMM7, TOP2B, TOP3A, TOP3B, TP53INP1, TPGS1, TPP1, TPP2, TPPP, TPRG1L, TRAF3IP2, TRAF6, TRAPPC11, TRAPPC2, TRAPPC2L, TRAPPC4, TRAPPC5, TRAPPC6A, TRDMT1, TRIM13, TRIM16, TRIM23, TRIM28, TRIM46, TRIM56, TRIR, TRIT1, TRMT10B, TRMT10C, TRMT112, TRMT61B, TSC22D3, TSC22D4, TSEN54, TSG101, TSPOAP1, TSPYL1, TSPYL5, TSTD2, TTC12, TTC17, TTC23L, TTC32, TTC8, TTC9B, TTI1, TTLL9, TUBA1A, TUBB, TUBB4A, TUBE1, TUBGCP4, TUFM, TULP3, TUSC2, TXN2, TXNDC12, TXNDC5, TXNDC9, TXNIP, TXNL1, TXNRD1, TXNRD3, TYMS, TYRO3, UACA, UBA1, UBA2, UBA52, UBALD1, UBALD2, UBB, UBC, UBE2A, UBE2M, UBE2Q1, UBE2V1, UBE2W, UBE3A, UBE4A, UBLCP1, UBN1, UBP1, UBQLN2, UBQLN4, UBR7, UBXN4, UBXN6, UCHL1, UCHL3, UCHL5, UFM1, UMPS, UNC45A, UNKL, UPF1, UPF3B, UQCR10, UQCR11, UQCRB, UQCRC1, UQCRH, USF1, USP1, USP11, USP14, USP2, USP22, USP37, USP39, USP40, USP42, USP46, USP48, USP5, USP7, USP9X, UTP11, UTP25, VAMP2, VAMP3, VAPA, VAV3, VBP1, VCPIP1, VDAC1, VDAC2, VIRMA, VKORC1, VMA22, VPS11, VPS28, VPS33A, VPS35, VPS4A, VPS4B, VPS51, VPS72, VRK2, VSIG10, VWA1, VWC2L, VXN, WARS2, WASF1, WASHC2A, WBP11, WBP2, WBP4, WDHD1, WDR1, WDR17, WDR43, WDR5, WDR83OS, WDR91, WNK1, WRN, WSCD1, WTAP, WWC2, XIAP, XPA, XPNPEP1, XPNPEP3, XPO6, XPOT, XRCC6, XRN2, XTBD1, XYLT2, YARS2, YIPF3, YIPF4, YIPF5, YIPF6, YME1L1, YPEL3, YTHDF1, YWHAB, YWHAE, YWHAH, YWHAZ, ZBED3, ZBTB17, ZBTB18, ZBTB26, ZBTB34, ZBTB7A, ZC2HC1A, ZC3H4, ZCCHC17, ZCCHC4, ZCCHC9, ZDHHC6, ZDHHC8, ZDHHC9, ZEB2, ZFAND4, ZFP2, ZFP36L2, ZFP91, ZIM2, ZKSCAN1, ZMAT2, ZMAT5, ZMIZ2, ZMPSTE24, ZMYND11, ZNF107, ZNF121, ZNF124, ZNF136, ZNF14, ZNF142, ZNF148, ZNF175, ZNF177, ZNF200, ZNF207, ZNF211, ZNF213, ZNF22, ZNF226, ZNF227, ZNF23, ZNF24, ZNF260, ZNF317, ZNF32, ZNF331, ZNF333, ZNF335, ZNF337, ZNF354C, ZNF395, ZNF415, ZNF428, ZNF430, ZNF529, ZNF540, ZNF551, ZNF568, ZNF569, ZNF573, ZNF606, ZNF607, ZNF621, ZNF624, ZNF670, ZNF677, ZNF681, ZNF682, ZNF7, ZNF711, ZNF76, ZNF765, ZNF771, ZNF821, ZNF883, ZNF90, ZNF92, ZRANB2, ZSCAN18, ZSCAN26, ZSWIM8, ZYG11B
